Paper: PMC8067363
Source: Rummagene, which extracts columns of genes from supplementary tables. Genes are given as human symbols even where the study used another organism, and not in the table's order.

Column: cells-10-00813.nxml--Mutation
Caption: characteristics of the original papers on the researched topic are summarized in Table 1, **Table 2**  Summary of the studies on SIRT1 relevance in progeroid syndromesWRNXPAXPCXPD subunit of TFIIHCSBATMLMNA
Genes (5): XPA, XPC, WRN, LMNA, ATM
